Paper: PMC11799323
Gene lists read by software from the paper's tables and supplementary files (Rummagene). Names were converted to human gene symbols, whatever the organism studied; row order is not kept.

Column: 12276_2024_1381_MOESM1_ESM.pdf-19-Genes
Genes (18): APC, CHD1, CSNK2B, CXCL8, DKK1, FRAT2, HDAC1, ID2, LGR5, PPP3CA, PRKACB, ROCK2, TBL1XR1, TCF7, TERT, XPO1, YWHAB, YWHAZ
